Paper: PMC10956518
Gene lists read by software from the paper's tables and supplementary files (Rummagene). Names were converted to human gene symbols, whatever the organism studied; row order is not kept.

Column: peerj-12-17130-s005.xlsx-Stomach_Adenocarcinoma_TCGA_F-Correlated_Gene
Genes (300): CENPF, BYSL, SPAG5, UCK2, NME1, PHF5A, KPNA2, UHRF1, SNRPA, PCLAF, NUP93, POLQ, PKMYT1, TIMCC, KIF20A, RAD51, CENPA, CKS1B, RRM1, KIF23, EFTUD2, DEPDC1, YDJC, LMNB1, NUSAP1, SLC25A19, E2F1, CDCA3, MCM7, BRCA1, CSTF2, CENPM, ARHGAP11A, SLBP, ANLN, PSAT1, WDHD1, PSRC1, UBE2C, TRMU, MYBL2, FBXO5, KNSTRN, CLSPN, STIP1, KIF11, DIAPH3, XRCC6, DNA2, TPX2, DNAJC9, MND1, RAD54B, CCT5, NOP2, TONSL, SASS6, XRCC2, C1QBP, MRPL37, FOXM1, FANCA, BID, TIMELESS, RUVBL1, INCENP, NOL11, ACAT2, ORC1, KIF24, LIG1, MCM5, TRAIP, TK1, MCM3, RACGAP1, CDC20, TACC3, CENPH, AURKB, SAPCD2, PRC1, LRR1, CDC6, KIFC1, EXO1, NDC80, MRTO4, RANGAP1, CCT7, TRAP1, CKAP2L, CEP55, DDIAS, MCM2, TOMM40, ERCC6L, MTFR2, RFC2, NSD2, HMBS, PES1, BLM, CCNB2, TROAP, HNRNPL, ENO1, MCM6, MCM4, SHMT2, NCAPD2, CLN6, ESCO2, SUV39H1, PBK, BIRC5, RFWD3, NUP37, ALYREF, MTHFD2, FANCD2, SKP2, POLD1, E2F2, KIF2C, PAICS, PA2G4, CENPI, UBE2T, DKC1, TFDP1, HAUS8, DSCC1, TEDC2, RNASEH2A, STIL, EWSR1, RUMY1, SSRP1, CHAF1B, HNRNPC, NCAPG, CHAF1A, VRK1, GINS4, ZNF367, TUBG1, GINS3, PRMT1, FANCB, NEK2, EIF4A1, OIP5, RDM1, HJURP, HDHD5, RCC1, KIF22, CDC7, TICRR, SHCBP1, CEP85, PCNA, AUNIP, TUBA1B, IQGAP3, POLE2, PTTG1, SKA1, MCM10, CDCA4, HMGB3, H2AZ1, NCAPG2, KIF18B, POC1A, PIMREG, MKI67, PRIM1, POLR2D, PTBP1, WDR62, PHB1, KIF18A, NCAPH, THOP1, CDC25C, UBE2S, EZH2, CCNE2, FANCI, RUMY4, EME1, PLK4, CHEK1, MTHFD1, EMC8, CKS2, CHEK2, DRG1, POLD2, CENPO, H2AX, CDT1, CDKN3, DONSON, ESPL1, SKA3, RECQL4, RANBP1, GMNN, NCAPD3, HMMR, BUB1, CCNA2, CTPS1, HROB, GINS2, CENPN, DCLRE1B, ATAD2, NUP85, PARPBP, GTSE1, FANCG, PPAT, RAD51AP1, DNMT1, WRAP53, ZWINT, RFC3, RAD54L, NOP56, BRIP1, RUMY2, MAD2L1, PLK1, CDCA5, LMNB2, TRIP13, GINS1, PRR11, STMN1, ILF2, SGO1, CHTF18, PSMC3IP, AURKA, DBF4, DEPDC1B, TTK, NASP, MELK, FAM111B, GMPS, HELLS, BUB1B, DTL, TYMS, SRSF1, SRSF2, DSN1, ORC6, DLGAP5, CCNF, RFC5, BUB3, SGO2, HSPD1, E2F7, MYO19, CDK1, CIP2A, TOP2A, TIPIN, KIF15, FEN1, XRCC3, NUF2, CDC25A, HASPIN, KIF4B, RAN, ASF1B, SPC25, KIF4A, RFC4, EBNA1BP2, TTF2, POLA2, SRSF7, ZWILCH, CDCA8, UMPS, MIS18A, PDF, CCNB1, DTYMK, CCDC86, CDCA2

Column: peerj-12-17130-s005.xlsx-Stomach_Adenocarcinoma_TCGA_N-Correlated_Gene
Genes (298): SRSF7, LYAR, NUP85, ENO1, FOXM1, NCAPD2, GMNN, POC1A, SNRPA1, RFWD3, RUMY4, XRCC3, KPNA2, HDHD5, HMBS, UBE2T, CDK1, SUV39H1, CENPI, PRIM1, BRIP1, CENPK, ESPL1, YARS1, LMNB2, CENPF, SGO1, TMPO, SAPCD2, BRIX1, RANBP1, SKP2, MCM6, KIFC1, PRIM2, MTFR2, CDKN3, PRC1, TPX2, CDC25C, POLD2, ARHGAP11A, CENPH, POLQ, TACC3, PCLAF, NCAPG, RUMY2, UBE2C, SSRP1, TUBA1B, FANCA, H2AZ1, SHMT2, FANCI, KIF24, CEP85, DSCC1, NCAPG2, KIF15, ILF2, CCT5, FANCB, POLD1, ZNF367, STIP1, KHDRBS1, AURKA, MELK, KIF4A, PES1, CENPN, WDHD1, BIRC5, CENPA, MND1, PGAM5, PBK, KIF18B, CDC7, RAD51AP1, WDR62, POLE3, E2F2, MCM4, RFC4, FEN1, TONSL, BZW2, CCDC86, POLA2, HJURP, KIF22, DEPDC1, EIF4A1, SRRT, HMGB3, UHRF1, ASPM, ORC6, SHCBP1, MKI67, CLSPN, DTL, TK1, CDCA2, PMCH, HNRNPC, TOMM40, KIF23, CDC25A, EWSR1, CDT1, HAUS8, BYSL, NUP37, VRK1, RRM1, NCAPD3, SKA3, ESCO2, SFPQ, NEK2, CHEK2, BUB1, TFDP1, SPAG5, KNSTRN, E2F1, PIMREG, SRSF2, ERCC6L, SKA1, E2F7, RFC2, LCTL, CKS2, ZWINT, CDCA4, DBF4, TICRR, PLK1, EBNA1BP2, MTHFD1, CCNB2, OIP5, SNRPD1, EXOSC9, DKC1, BUB1B, RAD54L, CCNB1, LRR1, PTTG1, SLBP, CKAP2L, BRCA1, MCM5, NOP2, CTPS1, CDCA5, RAD51, FANCG, EIF4A3, CDCA8, EFTUD2, AHSA1, DIAPH3, PSRC1, RFC3, MAD2L1, NUF2, BLM, EMC8, CCNF, ATAD2, EXO1, CMC2, PLK4, MCM7, CENPM, TUBG1, ASF1B, CHTF18, KPNB1, GINS3, AUNIP, CENPO, ORC1, FBXO5, NOP56, LIG1, KIF20A, MCM3, CHEK1, TRAP1, TTF2, CSTF2, ZWILCH, SNRPA, STIL, KIF18A, MTHFD2, TRIP13, NUP93, KIF2C, PA2G4, TRMU, SRSF3, TIMCC, DNA2, CCT2, AURKB, ANLN, NUSAP1, PPAT, HASPIN, CDCA3, PARPBP, RCC1, GINS4, DRG1, PKMYT1, EZH2, CIP2A, TYMS, TROAP, UTP18, MCM2, HELLS, TEDC2, RECQL4, DTYMK, UNG, PTBP1, MRTO4, RNASEH2A, CCNA2, LMNB1, CCNE2, SNRPD3, TUBA1A, NASP, POLR2D, MCM10, GTSE1, CKS1B, NCAPH, CEP55, EXOSC2, CDC20, THOP1, PHF5A, DEPDC1B, HSPD1, CHAF1A, STMN1, POLE2, DCLRE1B, NSD2, GINS1, CCT8, HNRNPR, TDP1, SLC25A19, DNMT1, TTK, NDC1, MYBL2, PRPF4, MYO19, DLGAP5, TIPIN, PSMB2, GINS2, PAICS, TRAIP, CDC6, KIF11, RFC5, BUB3, RAN, HMMR, TOP2A, DDIAS, CCT7, PCNA, RACGAP1, CHAF1B, MIS18A, SRSF1, NOL11, HROB, NDC80, IQGAP3, TIMELESS, XRCC2, SPC25

Column: peerj-12-17130-s005.xlsx-Stomach_Adenocarcinoma_TCGA_P-rrelated_Gene
Genes (300): UHRF1, SKA3, BYSL, MYO19, TPX2, SHCBP1, CDC25A, RUVBL2, STMN1, OIP5, XRCC2, RFWD3, TRIP13, TICRR, HMBS, NUSAP1, MCM10, FANCA, SSRP1, CDKN3, VRK1, CENPH, DNMT1, ASF1B, POC1A, SPC25, HNRNPR, CDCA2, CDC6, EZH2, FANCG, TTF2, UBE2C, CCT2, TACC3, POLQ, PKMYT1, E2F7, DONSON, KIF18B, HJURP, TOMM40, RANBP1, CCNF, STIP1, BRIP1, CKS2, KIF15, CDT1, PAICS, EME1, DSN1, MCM4, ILF2, RAD51, SRSF7, ALYREF, MCM3, PSAT1, MND1, AURKB, CENPM, KIF4B, HROB, MAD2L1, BUB3, AURKA, POLE2, ESPL1, PES1, PRIM1, NSD2, CCT5, MKI67, UMPS, POLA2, PRC1, TUBA1B, GINS2, PSRC1, FANCI, FANCB, CDC25C, PCNA, CDCA3, MIS18A, RCC1, HNRNPL, SKP2, CSTF2, NCAPH, UTP18, CCNE2, NUP93, CENPI, CENPA, CENPO, SLC25A19, UCK2, C1QBP, HASPIN, CHAF1A, CCNB2, TOP2A, KNSTRN, ANLN, NEK2, KIF4A, HDHD5, BIRC5, RAN, MCM2, NUP85, UBE2S, CLSPN, RUMY1, EMC8, CCNB1, WRAP53, NUF2, BLM, ARHGAP11A, H2AX, PLK1, E2F1, RUVBL1, KIF2C, HSPD1, NOC2L, SFPQ, KIF20A, NCAPG, E2F2, KIF14, TEDC2, ATAD2, DLGAP5, CKS1B, SNRPA, DBF4, MTHFD1, SHMT2, FEN1, UBE2T, MTHFD2, YDJC, WDR62, RANGAP1, TRMU, CHAF1B, NOP2, SGO2, THOP1, CCNA2, KIF11, EXO1, CLN6, NDC80, DTL, CENPF, TTK, ORC1, NCAPD3, FIGNL1, PLK4, BUB1B, CHEK1, TCF19, XRCC6, BRCA1, KPNB1, RAD54L, TROAP, CEP55, H2AZ1, CIP2A, LIG1, SLBP, DNA2, POLR2D, TK1, TRAIP, NCAPG2, DIAPH3, ZWINT, NUP37, NOP56, TIMELESS, CCT7, CDC7, GMNN, DNAJC9, TONSL, NOL11, PTBP1, GINS4, MELK, MYBL2, HELLS, RUMY4, SKA1, DDIAS, CCDC138, CDCA5, RACGAP1, PBK, LMNB2, ORC6, FAM111B, PA2G4, EFTUD2, FANCD2, DTYMK, ZWILCH, SLC25A17, CDC20, RFC4, RDM1, KIF23, RNASEH2A, KPNA2, MCM6, RAD54B, CDCA4, BUB1, ERCC6L, PIMREG, TIPIN, PRR11, EWSR1, PARPBP, TIMCC, SGO1, RFC3, MCM5, PTTG1, CKAP2L, CTPS1, NASP, XRCC3, RECQL4, AUNIP, ESCO2, GINS3, DSCC1, SRSF1, MRTO4, SASS6, POLD1, FOXM1, KIFC1, RAD51AP1, STIL, CCDC86, EBNA1BP2, LRR1, IQGAP3, PCLAF, KIF24, CENPN, SAPCD2, HMMR, WDHD1, GINS1, EIF4A3, INCENP, TYMS, CDCA8, MTFR2, SUV39H1, TFDP1, RFC5, RFC2, DEPDC1B, TUBG1, POLD2, KIF18A, LMNB1, PPAT, ZNF367, SRSF2, CHTF18, DKC1, FBXO5, CDK1, GTSE1, HAUS8, GMPS, DEPDC1, NCAPD2, BID, SPAG5, MCM7, RUMY2, CEP85, CHEK2, PSMC3IP, SRRT, RRM1, KIF22

Column: peerj-12-17130-s005.xlsx-255_intersection_genes-GENE
Genes (255): CDT1, CDC7, CKS1B, ZWINT, FANCA, IQGAP3, XRCC3, CCT7, H2AZ1, MELK, THOP1, PBK, DKC1, UHRF1, PCNA, ERCC6L, CCNA2, POC1A, E2F1, PA2G4, BUB1B, GMNN, KIF4A, PARPBP, LMNB1, BYSL, LIG1, ZNF367, CEP55, NOP2, DIAPH3, RECQL4, AURKA, NASP, STIL, MTHFD1, CCNB2, ILF2, MND1, CDC20, RACGAP1, LRR1, TEDC2, DTYMK, POLR2D, TUBG1, RUMY4, MTFR2, WDHD1, SKA1, FANCI, PPAT, POLD1, DBF4, MKI67, CENPM, SSRP1, SNRPA, UBE2T, NDC80, NOP56, PIMREG, SUV39H1, SLBP, KIFC1, POLE2, KIF22, PSRC1, NCAPG2, CDC25C, NUP93, KIF11, CKS2, TROAP, NUP85, CCNF, NCAPH, PRC1, KPNA2, ORC6, KIF15, CDCA5, STMN1, TYMS, FEN1, ORC1, MCM3, RFC2, KIF2C, PRIM1, TRAIP, EZH2, MTHFD2, CKAP2L, NCAPD3, DDIAS, MCM10, CHEK1, NUSAP1, SRSF1, CHEK2, GINS3, RFWD3, CDCA3, PLK4, CHTF18, TIMELESS, ANLN, EMC8, RNASEH2A, TRIP13, SPAG5, CDC25A, NUF2, BRIP1, KNSTRN, TTK, WDR62, KIF23, CENPH, RUMY2, SRSF7, CENPI, CDCA8, DNA2, NCAPG, TPX2, KIF18B, FBXO5, FANCG, MCM5, SRSF2, TONSL, XRCC2, TTF2, MCM4, TACC3, GINS2, RANBP1, DEPDC1B, BLM, ASF1B, TOMM40, RRM1, CCNB1, HMMR, E2F2, TIMCC, MYO19, SKP2, PES1, CDKN3, TOP2A, POLQ, CCDC86, SGO1, MAD2L1, CEP85, CDC6, SPC25, NCAPD2, PTBP1, DLGAP5, GINS1, KIF18A, NSD2, EXO1, MYBL2, MRTO4, TRMU, ZWILCH, SKA3, CHAF1A, HELLS, PLK1, RFC4, E2F7, VRK1, ARHGAP11A, CENPF, OIP5, TIPIN, MCM6, DTL, STIP1, ESCO2, UBE2C, CIP2A, NUP37, CDCA2, HROB, CDK1, CENPO, BRCA1, BUB1, RCC1, CCT5, ESPL1, TK1, POLD2, RAN, CHAF1B, NOL11, CENPN, GTSE1, RAD51, AUNIP, SHCBP1, TUBA1B, TICRR, LMNB2, PCLAF, RFC5, TFDP1, FOXM1, CTPS1, EBNA1BP2, HJURP, RAD51AP1, RAD54L, AURKB, CDCA4, HASPIN, KIF24, CCNE2, HDHD5, HAUS8, HMBS, EFTUD2, SHMT2, NEK2, POLA2, PTTG1, DEPDC1, CSTF2, CENPA, BUB3, SAPCD2, RFC3, EWSR1, HSPD1, GINS4, MIS18A, MCM2, PKMYT1, CLSPN, KIF20A, SLC25A19, ATAD2, DSCC1, DNMT1, PAICS, MCM7, BIRC5, FANCB

Column: peerj-12-17130-s006.xlsx-heatmap_of_co-expression_genes-CDCA5
Genes (254): MCM6, KPNA2, PBK, ANLN, CHEK2, ZNF367, UHRF1, UBE2C, KIF24, DDIAS, AUNIP, SSRP1, LMNB2, BIRC5, ZWINT, FANCB, E2F2, RFWD3, ARHGAP11A, RUMY2, DTYMK, AURKB, RNASEH2A, SRSF7, TPX2, STIL, HJURP, MYO19, WDHD1, WDR62, SGO1, RUMY4, CDK1, CKAP2L, SLBP, BUB3, SRSF1, CENPN, DTL, POLD2, TUBG1, KIF18B, THOP1, ESCO2, POLD1, DKC1, POLA2, KIF18A, PSRC1, POLQ, SAPCD2, CCNF, GINS1, TIPIN, CENPO, CCNB1, NCAPG2, HSPD1, DBF4, SKA1, SKP2, POC1A, ORC6, HROB, PRIM1, CHAF1A, E2F7, MIS18A, UBE2T, GINS2, CENPA, TIMELESS, TOP2A, KIF20A, SHCBP1, MYBL2, TEDC2, CDC7, NCAPD3, ZWILCH, AURKA, HAUS8, MND1, CIP2A, TRMU, NOL11, MRTO4, RAN, ILF2, CKS1B, CDC25A, PCNA, TOMM40, CTPS1, RFC5, SUV39H1, PKMYT1, DEPDC1B, KIF22, EFTUD2, EZH2, BRCA1, SRSF2, CKS2, MAD2L1, CLSPN, GTSE1, RCC1, CENPF, CHAF1B, H2AZ1, PIMREG, CDT1, MCM5, LMNB1, CENPM, KIF15, CCNA2, CDC20, NEK2, CCT7, RFC2, PLK4, EWSR1, SKA3, TTK, FANCG, MTHFD1, TACC3, MTFR2, PTBP1, LRR1, BUB1, NCAPG, CCDC86, FANCI, PLK1, SNRPA, NCAPH, OIP5, KIF23, CEP85, PA2G4, PPAT, POLE2, CDCA8, BLM, MCM3, CDKN3, RRM1, TK1, RACGAP1, STMN1, CSTF2, HMBS, MCM10, NUF2, TIMCC, DNA2, IQGAP3, CHEK1, ERCC6L, TYMS, EXO1, ATAD2, FOXM1, TROAP, STIP1, FBXO5, CEP55, SHMT2, ASF1B, HASPIN, TONSL, NCAPD2, VRK1, TRIP13, PES1, GINS3, KIF2C, NOP2, RFC4, HELLS, FANCA, NUSAP1, SPAG5, KIFC1, RANBP1, PAICS, DIAPH3, RECQL4, RAD54L, PCLAF, NSD2, BUB1B, KNSTRN, CENPI, TRAIP, CDC6, CDCA3, PRC1, TUBA1B, NOP56, NUP93, CENPH, DLGAP5, CCNB2, DSCC1, NUP85, EMC8, CDC25C, PARPBP, GMNN, ORC1, RAD51AP1, DNMT1, NDC80, MTHFD2, CCNE2, HMMR, LIG1, TICRR, HDHD5, XRCC2, MKI67, FEN1, BYSL, CHTF18, ESPL1, CCT5, MCM4, XRCC3, SPC25, MCM2, MELK, BRIP1, EBNA1BP2, PTTG1, CDCA4, E2F1, TFDP1, DEPDC1, GINS4, NUP37, TTF2, POLR2D, KIF4A, SLC25A19, MCM7, KIF11, CDCA2, NASP, RAD51, RFC3
